Paper: PMC11408407
Gene lists read by software from the paper's tables and supplementary files (Rummagene). Names were converted to human gene symbols, whatever the organism studied; row order is not kept.

Column: 10238_2024_Article_1457.nxml-Table_2-Exosomal_mRNA; 10238_2024_1457_MOESM1_ESM.docx-0-Gene
Genes (6): FBXO34 NSUN4 LSM2 TPST1 AK4 DEPDC1B

Column: 10238_2024_1457_MOESM1_ESM.docx-1-Gene_Symbol
Genes (107): GEMIN7 PTPN13 GTF2H2C_2 RAB19 GAGE1 HOOK1 FNBP4 ART4 PITPNM1 LSM2 ZBTB8A SERPINF1 PARS2 BMPR1B FAM120C FCRL2 PSEN2 NEGR1 PXDNL ZFP92 ATP6V0A2 ALDH7A1 RGPD2 MYBPC1 PSMC3IP ARL9 ZNF224 WDR17 HEATR6 KIR3DL2 FOXA1 TGM4 MACROD2 TMEM178B SLC3A2 KRT222 P2RY8 DEXI AK4 NEB TIRAP GOLGA1 PRCD JAM3 XBP1 DPY19L4 GSTT2B SART3 ZC3H7B RLN1 SGPL1 MAGI3 LNX1 DEPDC1B ACE NELL1 PPDPF TPST1 DPP4 ZNF816 ABCA10 ARHGEF38 BNIP5 CKB NRCAM ANKS1B TSPAN8 INCENP FAM161A SLC30A4 NUCB1 C7 NKAIN1 ZNF300 ZSWIM4 LOC102724200 SAMD13 PRTG NEFH SORCS1 NSUN4 FBXO34 C1orf116 HGF SUCLA2 CNKSR2 FBP1 BTRC ABHD14B TMEM254 BHMT ANKRD35 PEX11A SLC19A2 DNAH7 ZNF728 DPM2 OPRM1 PSD3 SORD ZWINT CD84 EXPH5 WRAP73 CYB5D2 EFHD1 OXSM
